Gene lists read by software from the paper's tables and supplementary files (Rummagene). Names were converted to human gene symbols, whatever the organism studied; row order is not kept.

Genes (1649): ABCA1 ABCB1 ABCB10 ABCC4 ABCC5 ABCG1 ABCG2 ABHD17A ABHD2 ABHD5 ABI3 ABLIM1 ABRACL ABTB3 ACHE ACKR1 ACOX1 ACP1 ACP5 ACSL1 ACSL6 ACTN1 ACTR6 ADAM23 ADAMDEC1 ADAMTS1 ADAMTS10 ADGRA3 ADGRE3 ADGRG1 ADGRG3 ADK ADM ADORA2B ADRB2 AGAP1 AGPAT4 AHCTF1 AHNAK AHRR AHSP AIDA AIM2 AIMP1 AK5 AK8 AKAP12 AKAP5 AKR1C3 AKR7A2 AKT1 ALAS2 ALDH1A1 ALG5 ALOX5AP ALPK1 ALPL AMOTL1 AMPD2 ANK3 ANKFY1 ANKRD44 ANKRD49 ANO6 ANOS1 ANP32B ANTXR2 ANXA1 ANXA11 ANXA3 AP1S2 APBB1IP APLF APMAP APOBR AQP3 AQP9 ARAP2 AREL1 ARFIP1 ARHGAP25 ARHGAP26 ARHGAP9 ARHGEF28 ARHGEF3 ARHGEF40 ARK2C ARL6IP1 ARL6IP5 ARMC3 ARPIN ARPP21 ARRB1 ARSD ARSG ARV1 ARVCF ASCL2 ASF1B ASNSD1 ASPH ASPM ATAD1 ATF4 ATF6 ATG2A ATG2B ATG5 ATP5F1C ATP5F1E ATP5IF1 ATP5MF ATP5MG ATP5MJ ATP5MK ATP5PB ATP5PD ATP5PF ATP5PO ATP6AP2 ATP6V0D1 ATP6V0E2 ATP6V1A ATP6V1B2 ATP6V1G1 ATP8B2 AVPI1 AXIN1 B2M B3GALT2 B3GAT1 B4GALNT2 B4GALT6 BANK1 BANP BASP1 BATF BATF3 BAZ2B BCL2A1 BCL2L11 BEGAIN BFSP1 BHLHE41 BIN2 BIRC2 BIRC3 BLK BLNK BLOC1S1 BLOC1S2 BLVRA BMAL2 BMX BNC2 BOD1L1 BOK BORCS7 BRK1 BTF3 BTF3L4 BTG1 BTLA BTN1A1 C11orf21 C11orf58 C11orf71 C16orf54 C18orf21 C18orf32 C1GALT1C1 C1QB C1QC C1orf162 C1orf174 C1orf21 C2orf76 C3orf38 C3orf52 C5AR1 C5AR2 C6orf120 C8orf88 CA1 CA2 CA5B CACNA2D2 CACNB4 CACYBP CALCOCO1 CAMK4 CAMKK1 CAMLG CAPZA1 CAPZA2 CARD16 CARD6 CARS2 CASK CASP1 CASP3 CASP5 CASP7 CASP8AP2 CASP9 CASS4 CBX3 CBX7 CCDC138 CCDC141 CCDC50 CCDC59 CCDC71L CCL23 CCL3 CCL4 CCN3 CCNDBP1 CCNG1 CCNJL CCR1 CCR2 CCR3 CCR4 CCR6 CCR8 CCT2 CD160 CD180 CD1D CD244 CD247 CD27 CD274 CD28 CD300E CD302 CD36 CD38 CD3D CD40LG CD44 CD46 CD48 CD52 CD55 CD69 CD7 CD80 CD82 CD93 CD96 CD99 CDC42EP2 CDC42EP3 CDCA7L CDH2 CDH23 CDK14 CDK19 CDK5R1 CDK8 CDKN1A CDKN1C CDKN2AIP CDKN2C CEACAM4 CEBPG CEBPZ CEMIP2 CENPQ CEP126 CEP57L1 CEP78 CFAP45 CGAS CGRRF1 CHAC2 CHCHD2 CHI3L1 CHI3L2 CHMP5 CHPT1 CHST15 CHST2 CIAO2A CIDEB CIMAP2 CIRBP CISD2 CISH CKLF CKS1B CKS2 CLC CLDND1 CLDND2 CLEC10A CLEC1B CLEC2B CLEC4A CLEC4C CLEC5A CLIC2 CLIC3 CLK1 CLNS1A CMAS CMKLR1 CMPK1 CMTR2 CNIH1 CNIH4 CNN2 CNOT6L CNPPD1 CNPY3 CNR2 CNTNAP3 CNTNAP3C COA1 COA6 COBLL1 COCH COG5 COL13A1 COL19A1 COL4A3 COL4A4 COLGALT2 COMMD3 COMMD6 COMMD8 COPS2 COPS4 COPS5 COPS9 COQ5 COQ8A CORO2A COX14 COX16 COX6A1 COX6C COX7A2 COX7A2L COX7B COX7C COXFA4 CPNE5 CPOX CPPED1 CPQ CPVL CR1 CREBRF CREG1 CRIP1 CRLS1 CRNKL1 CSE1L CSF2RB CSNK1G3 CSRNP1 CST3 CTDP1 CTDSP2 CTNNAL1 CTSO CTSW CTTNBP2 CX3CR1 CXCL8 CXCR1 CXCR2 CXCR4 CXCR5 CXorf38 CYBRD1 CYP1B1 CYP4F3 CYRIA DAAM2 DACT1 DAPK2 DAZAP2 DBI DBNL DCK DCPH1 DCTN6 DDIT4 DDX3X DDX3Y DDX50 DEF8 DEK DENND5B DENR DERL3 DGAT2 DGKG DGKK DHRS3 DHX29 DICER1 DIP2B DLG5 DLGAP2 DNAAF11 DNAAF2 DNAH8 DNAJA1 DNAJB5 DNAJB6 DNAJB9 DNAJC25-GNG10 DNAJC8 DOCK4 DPM1 DPY19L3 DPY30 DRC2 DSE DTHD1 DUSP1 DUSP10 DUSP2 DUSP4 DYNLL1 DYNLT3 E2F1 E2F3 EBF1 EBF4 ECHDC1 EDAR EDEM1 EEF1A1 EEF1B2 EEF1G EEIG1 EEPD1 EGLN3 EHF EID1 EIF1 EIF1AX EIF1AY EIF2A EIF2S1 EIF2S3 EIF3E EIF4G2 ELL ELMO1 ELOVL4 ELOVL5 EMC6 EMILIN2 ENPP4 ENPP5 ENSA EOMES EPB41L3 EPHA4 EPHB4 EPPK1 ERBB2 ERCC6L EREG ERGIC1 ERH ERLEC1 ERMN ERMP1 ESCO1 ETAA1 ETS1 ETS2 EVC EVC2 EVI2A EXOSC1 EXTL3 EZH2 F11R F2R F8A3 FAM111A FAM120A FAM13A FAM169A FAM171A1 FAM20A FAM20B FAM43A FAM53B FAM53C FAN1 FANK1 FAR2 FASLG FAT4 FAU FBXL8 FBXO39 FBXW2 FCGR1A FCGR2A FCGRT FCRL6 FDX1 FEZ1 FGFBP2 FGFR1OP2 FGL2 FGR FKBP3 FLNB FLVCR2 FMN1 FNBP1L FNDC3A FOLR2 FOS FOSB FOSL2 FPGT FPR3 FSTL1 FUCA1 FUNDC2 GAB3 GABARAPL1 GABRR2 GALNT4 GASK1B GCC1 GCNT4 GCSAM GDF7 GFI1 GFOD1 GFUS GGPS1 GID4 GIMAP2 GIMAP7 GJA3 GK GK5 GLDC GLRX GLRX5 GLT1D1 GLTP GMCL1 GMEB2 GMPS GNAI2 GNAL GNAZ GNG10 GNG2 GNPTAB GOLGA8N GOLGA8R GON7 GPA33 GPATCH11 GPM6A GPR141 GPR15 GPR153 GPR183 GPR42 GPR55 GPR63 GPR65 GPX3 GRB2 GRHL1 GRK5 GSAP GSKIP GSTK1 GSTO1 GTF2A1 GTF3A GUCY1B1 GZMA GZMB GZMH H2AC11 H2AC14 H2AC16 H2BC14 H2BC17 H2BC8 H3-3B H3C10 H3C12 H3C8 H4C13 H4C3 H4C6 HAL HAT1 HAUS1 HAUS3 HAVCR2 HCAR2 HCAR3 HCK HCLS1 HDC HDDC2 HECW2 HELB HENMT1 HEPACAM2 HEPH HERC6 HES4 HIF1A HIGD1A HIKESHI HINT1 HK2 HMCES HMGB1 HMGN3 HNMT HNRNPU HOPX HOXB2 HOXB4 HPGD HRK HSBP1 HSP90AA1 HSP90B1 HSPA13 HSPA14 HSPA8 HSPBAP1 HSPE1 HSPH1 HVCN1 IAH1 ICAM3 ICOS ID2 IDH1 IFI27 IFIT5 IFITM1 IFNG IFRD1 IFT20 IFT70B IGBP1 IGF2R IGFBP7 IGLL5 IGSF9B IKBKE IL12RB1 IL16 IL1B IL2RB IL31RA IL32 IL4R IL6R IL7R IL9R ILDR1 INKA2 IQGAP1 IRAG1 IRF1 IRF4 IRS2 ISCA1 ISG20 IST1 ITGA1 ITGAE ITGB7 ITM2A ITM2C ITPK1 ITPRIP IVNS1ABP JADE1 JAK1 JAK2 JAML JARID2 JCHAIN JPT1 JRKL KAT2B KAT6A KAT7 KATNA1 KBTBD7 KBTBD8 KCNA2 KCNA3 KCNE3 KCNJ2 KCNN4 KCTD10 KDM3A KDM5C KDM5D KDM6A KDSR KIAA0513 KIAA1586 KIAA1958 KIDINS220 KIF11 KIF14 KIF15 KIF5C KLF6 KLF8 KLHDC2 KLHL21 KLHL5 KLHL6 KLHL9 KLRB1 KLRD1 KLRF1 KNL1 KRCC1 KREMEN1 KRR1 L3MBTL4 LAMA2 LAMP2 LAMTOR3 LAMTOR4 LAPTM5 LARP7 LBH LBR LDHA LGALS1 LGALS12 LGALS3 LGALS8 LGR6 LHFPL2 LITAF LLGL2 LMNA LMO2 LMTK2 LNPK LNX2 LOC102724159 LOC102724200 LONP2 LOXL3 LPAR6 LPCAT1 LPGAT1 LRRC40 LRRC43 LRRC8C LRRC8D LRRCC1 LRRN3 LRTM3 LSM1 LSM3 LSM8 LSP1 LTAP1 LTB4R LUC7L2 LY75 LY96 LYN LYPD2 LYRM2 LYST MAML2 MAN1A1 MANF MANSC1 MAP3K1 MAP3K2 MAP3K20 MAP3K5 MAP7 MAP7D2 MAPK3 MAPKAPK3 MARCHF9 MARCKS MATK MATR3 MBNL1 MCC MCL1 MCM3 MCOLN2 MCOLN3 ME3 MED7 MEF2A MEFV MEPCE METTL5 METTL9 MFAP3L MFHAS1 MGAT3 MGAT5 MGST1 MGST3 MICAL3 MICU2 MID1IP1 MINPP1 MITD1 MKKS MLC1 MLF2 MLLT3 MLYCD MME MMP8 MMP9 MMRN1 MMRN2 MOB4 MOCS2 MPEG1 MPP7 MPPE1 MPZL3 MRFAP1L1 MRPL13 MRPL15 MRPL21 MRPL22 MRPL32 MRPL35 MRPL40 MRPL45 MRPL47 MRPL48 MRPL50 MRPL57 MRPS21 MRPS23 MRPS33 MRPS35 MRTFB MS4A1 MS4A2 MS4A7 MSL3 MSMO1 MSN MTARC2 MTERF2 MTHFD2 MTMR10 MTR MTX1 MUC16 MUL1 MXD1 MYADM MYBL1 MYC MYCL MYCT1 MYL12B MYL4 MYL6 MYLIP MYNN MYO1F MYO5A MZB1 N4BP3 NADK NADSYN1 NAT1 NBEA NCALD NCAM1 NCF1 NCF2 NCF4 NCOA1 NCOA2 NCOA3 NDEL1 NDST1 NDUFA5 NDUFAB1 NDUFB1 NDUFB2 NDUFB3 NDUFS4 NDUFS5 NEDD9 NEIL3 NELL2 NFKB1 NFU1 NFYB NHERF1 NHS NIBAN1 NINJ1 NIPSNAP3A NKAPD1 NKG7 NKRF NLGN4Y NLRP12 NMD3 NME2 NME4 NMUR1 NOG NOL7 NPC1 NPDC1 NR4A2 NRAS NRCAM NRG1 NRXN2 NSFL1C NT5DC2 NT5E NUAK1 NUAK2 NUDCD1 NUDT4 NUP153 NUP50 NUS1 NXT2 OBI1 OGFRL1 OPTN OSBPL10 OSBPL2 OSBPL5 OSBPL9 OSTC OXR1 P2RX4 P2RX5 P2RX7 P2RY1 P2RY6 PACSIN2 PADI4 PAFAH2 PAG1 PAIP1 PALLD PANX2 PARM1 PARP1 PATJ PBXIP1 PCDHGA10 PCDHGA11 PCDHGA12 PCDHGA9 PCDHGB5 PCDHGB6 PCDHGB7 PCMT1 PCNP PCYT1A PDCD10 PDE3B PDE4B PDE7A PDGFD PDK4 PDZD4 PECAM1 PELI2 PEX2 PF4 PFDN4 PFDN5 PFKFB3 PFKFB4 PGAP1 PGD PGM1 PGM2L1 PHB2 PHC2 PHF5A PHLDA1 PHLDB2 PHTF2 PID1 PIGB PIGK PIK3CD PILRA PILRB PIM3 PITPNA PITPNC1 PLA2G4C PLAAT3 PLAAT4 PLAUR PLEKHF1 PLEKHG3 PLEKHG7 PLEKHO1 PLEKHO2 PLIN3 PLIN4 PLXNC1 PM20D2 PMAIP1 PNP PNPLA4 PNRC2 PODN POFUT4 POLB POLR1D POLR2K POLR3GL POMP POP5 POU2AF1 PPA1 PPIA PPM1A PPM1K PPM1L PPP1R12B PPP1R15A PPP1R17 PPP2R2B PPP2R5A PRDM1 PRDM5 PRDX1 PRDX4 PREX1 PRF1 PRKACB PRKAR1A PROK2 PRPF4 PRR5L PRSS23 PRSS57 PSMA2 PSMA3 PSMA4 PSMA6 PSMA7 PSMB1 PSMC2 PSMC6 PSMD10 PTAFR PTBP3 PTCRA PTGDR PTGDS PTGER2 PTGER3 PTGES PTGES3 PTGFR PTGFRN PTPN13 PTPN22 PTPN4 PTPRA PTPRB PTPRE PTPRG PTPRO PTRHD1 PTTG1 PUDP PUM2 PVR PYCR1 PYGL PYHIN1 PYURF QKI RAB11FIP1 RAB11FIP4 RAB20 RAB27B RAB31 RAB37 RAB3D RAC2 RAF1 RALGDS RAMP1 RAN RANBP6 RAP1B RAP2A RAPH1 RARS1 RASGEF1B RASGRP2 RASGRP3 RASSF1 RASSF2 RASSF4 RASSF5 RBBP8 RBIS RBL1 RBL2 RBM10 RBM25 RBM4 RBP7 RBPJ RBX1 RCAN3 RCN2 RCSD1 RECQL REEP1 REEP3 REL RELL1 REXO2 RFLNB RGCC RGL1 RGS2 RGS3 RHOC RHOG RIN2 RIPOR3 RLF RMDN2 RNASE1 RNASE2 RNF11 RNF115 RNF135 RNF14 RNF141 RNF144A RNF169 RNF4 RNF7 RORC RPF1 RPF2 RPGRIP1 RPL11 RPL12 RPL13A RPL14 RPL15 RPL17 RPL21 RPL22L1 RPL23 RPL24 RPL26 RPL26L1 RPL27 RPL27A RPL3 RPL30 RPL31 RPL34 RPL35 RPL35A RPL36A RPL37 RPL39 RPL4 RPL41 RPL5 RPL6 RPL7 RPLP0 RPRD1A RPS10 RPS11 RPS12 RPS13 RPS14 RPS15A RPS17 RPS18 RPS20 RPS21 RPS24 RPS25 RPS27 RPS27A RPS27L RPS29 RPS3 RPS3A RPS4X RPS4Y1 RPS6 RPS6KA5 RPS7 RPS8 RPSA RSL24D1 RTKN2 RTRAF RUBCNL RWDD1 RYBP S100A10 S100A11 S100A8 S100P S1PR3 S1PR5 SACM1L SAMD12 SAMD3 SAMD9 SAMD9L SAMSN1 SARNP SASH1 SBDS SCOC SDCBP SEC11A SEC11C SEC14L1 SEC62 SEL1L SEL1L3 SELENOH SELENOK SELENOS SELENOW SEMA3G SEMA6B SEPTIN6 SERPINB6 SERPINI2 SESN3 SETD3 SETX SEZ6L SF3B6 SFR1 SFXN1 SGK1 SGPP1 SGTB SH2B3 SH2D1B SH2D2A SH3KBP1 SH3RF3 SHLD2 SIGLEC7 SIGLEC9 SINHCAF SIT1 SKIC8 SLA SLAMF1 SLAMF7 SLC15A3 SLC15A4 SLC16A1 SLC16A3 SLC1A7 SLC22A15 SLC25A24 SLC25A43 SLC28A3 SLC31A1 SLC31A2 SLC35A1 SLC38A2 SLC44A1 SLC47A1 SLC4A10 SLC4A4 SLC5A10 SLC6A6 SLCO4A1 SLCO4C1 SLCO5A1 SLIRP SLITRK4 SLPI SMAD1 SMAD7 SMC1A SMIM10L1 SMIM30 SNED1 SNN SNRK SNRPB2 SNRPD2 SNRPE SNRPG SNX18 SNX22 SNX3 SNX4 SNX5 SOCS2 SOCS3 SOD1 SORCS2 SORD SORL1 SP1 SPAG9 SPI1 SPOCK2 SPON2 SPRY2 SPTBN1 SPTBN5 SPTY2D1 SRP14 SRP9 SS18L2 SSH2 SSPN ST3GAL6 ST6GALNAC2 STAB1 STARD3NL STARD4 STAT3 STAT4 STAT5B STK17A STK24 STK26 STK38 STK40 STOM STS STT3B STX11 SUB1 SUGT1 SULF2 SUMO1 SVIP SWAP70 SYAP1 SYK SYNE1 SYNE2 SYNE3 SYNM SYNPO SYTL2 SYTL3 TAF11 TAF13 TAF1D TAF4B TAF7 TAF9 TAGAP TAGLN TAGLN2 TAS2R43 TASL TAX1BP1 TBC1D1 TBC1D14 TBC1D22A TBC1D30 TBC1D3L TBC1D9 TBCA TBL1X TBX21 TBXAS1 TCEANC TCF4 TCP11L2 TDRP TECPR2 TERF2 TFB2M TFDP1 TFDP2 TGFBR1 TGFBR2 TGFBR3 TGM3 THAP12 THEMIS2 TIFA TIGD3 TIMM23 TIMM8B TIMP2 TIPARP TIPE1 TLE3 TLR10 TLR2 TLR5 TM6SF1 TMA7 TMCC3 TMCO1 TMED8 TMEM123 TMEM126A TMEM126B TMEM138 TMEM14B TMEM14C TMEM154 TMEM156 TMEM158 TMEM165 TMEM167A TMEM200A TMEM256 TMEM71 TMEM9B TMIGD3 TMSB4Y TMX1 TNFRSF10A TNFRSF10B TNFRSF10C TNFRSF13B TNFRSF13C TNFRSF17 TNFSF10 TNFSF13B TNFSF8 TNKS2 TNNT1 TOGARAM2 TOMM5 TOMM6 TOMM7 TOP1MT TPCN2 TPD52L2 TPMT TPPP TPPP3 TPRKB TPST1 TPT1 TPX2 TRAF1 TRAF3 TRAF5 TRAPPC10 TRAPPC12 TRAPPC13 TRAPPC14 TREM1 TREML2 TRIAP1 TRIM25 TRIM46 TRIM52 TRIM59 TRIM69 TRIP6 TRMO TRMT10C TRPC4AP TRPC6 TRPM2 TSC22D3 TSEN54 TSPAN2 TSPEAR TSPOAP1 TTC16 TTC22 TTC24 TTC33 TTC38 TUBGCP3 TUFT1 TXK TXLNG TXN TXNDC17 TXNDC5 TXNDC9 TXNL1 UAP1L1 UBA1 UBAC1 UBE2F UBE2J1 UBE2N UBL5 UBN1 UBQLN1 UBXN2B UFD1 UFM1 UHMK1 UQCR10 UQCR11 UQCRB UQCRH UQCRQ USP1 USP10 USP12 USP16 USP28 USP4 USP6NL USP9Y UTY UVRAG VAMP8 VASP VBP1 VCP VIM VIT VNN1 VPS41 VSIG4 VSIR VTI1A VWDE WBP4 WDFY3 WDR33 WDR49 WDR5B WDR82 WDR89 XCR1 XKR8 XPC XPO6 XRCC4 XRCC6 YES1 YOD1 YPEL1 YWHAB YY1AP1 ZBED1 ZBTB18 ZBTB24 ZBTB32 ZBTB33 ZBTB37 ZBTB6 ZC3H12D ZC3H15 ZCCHC10 ZCCHC17 ZDBF2 ZDHHC18 ZDHHC20 ZDHHC7 ZFAND6 ZFP91 ZFX ZFY ZMAT2 ZNF12 ZNF124 ZNF14 ZNF141 ZNF18 ZNF181 ZNF184 ZNF22 ZNF267 ZNF32 ZNF322 ZNF333 ZNF407 ZNF430 ZNF467 ZNF484 ZNF487 ZNF516 ZNF552 ZNF594 ZNF595 ZNF600 ZNF680 ZNF718 ZNF746 ZNF761 ZNF765 ZNF791 ZNF808 ZNF813 ZNF816 ZNF823 ZNF845 ZNF888 ZNF92 ZNG1A ZNG1E ZNHIT3 ZRSR2 ZSWIM6 ZXDC ZYG11B
Column: pone.0255337.s006.xlsx-Transcriptomics-S6_Table_Ranks_for_all_features_as_determined_by_recursive_feature_elimination_using_SVM_SVMRFE; pone.0255337.s006.xlsx-Multi-Omics_Pre-Clustering-S6_Table_Ranks_for_all_features_as_determined_by_recursive_feature_elimination_using_SVM_SVMRFE
Caption: Table 4, **S6 Table**  Ranks for all features as determined by recursive feature elimination using SVM (SVMRFE).(XLSX)  Click here for additional data file

Genes (1681): ABCA1 ABCB1 ABCB10 ABCC4 ABCC5 ABCG1 ABCG2 ABHD17A ABHD2 ABHD5 ABI3 ABLIM1 ABRACL ABTB3 ACHE ACKR1 ACOX1 ACP1 ACP5 ACSL1 ACSL6 ACTN1 ACTR6 ADAM23 ADAMDEC1 ADAMTS1 ADAMTS10 ADGRA3 ADGRE3 ADGRG1 ADGRG3 ADK ADM ADORA2B ADRB2 AGAP1 AGPAT1 AGPAT4 AHCTF1 AHNAK AHRR AHSP AIDA AIF1 AIM2 AIMP1 AK5 AK8 AKAP12 AKAP5 AKR1C3 AKR7A2 AKT1 ALAS2 ALDH1A1 ALG5 ALOX5AP ALPK1 ALPL AMOTL1 AMPD2 ANK3 ANKFY1 ANKRD44 ANKRD49 ANO6 ANOS1 ANP32B ANTXR2 ANXA1 ANXA11 ANXA3 AP1S2 APBB1IP APLF APMAP APOBR AQP3 AQP9 ARAP2 AREL1 ARFIP1 ARHGAP25 ARHGAP26 ARHGAP9 ARHGEF28 ARHGEF3 ARHGEF40 ARK2C ARL6IP1 ARL6IP5 ARMC3 ARPIN ARPP21 ARRB1 ARSD ARSG ARV1 ARVCF ASCL2 ASF1B ASNSD1 ASPH ASPM ATAD1 ATF4 ATF6 ATG2A ATG2B ATG5 ATP5F1C ATP5F1E ATP5IF1 ATP5MF ATP5MG ATP5MJ ATP5MK ATP5PB ATP5PD ATP5PF ATP5PO ATP6AP2 ATP6V0D1 ATP6V0E2 ATP6V1A ATP6V1B2 ATP6V1G1 ATP8B2 AVPI1 AXIN1 B2M B3GALT2 B3GAT1 B4GALNT2 B4GALT6 BANK1 BANP BASP1 BATF BATF3 BAZ2B BCL2A1 BCL2L11 BEGAIN BFSP1 BHLHE41 BIN2 BIRC2 BIRC3 BLK BLNK BLOC1S1 BLOC1S2 BLVRA BMAL2 BMX BNC2 BOD1L1 BOK BORCS7 BRK1 BTF3 BTF3L4 BTG1 BTLA BTN1A1 C11orf21 C11orf58 C11orf71 C16orf54 C18orf21 C18orf32 C1GALT1C1 C1QB C1QC C1orf162 C1orf174 C1orf21 C2orf76 C3orf38 C3orf52 C5AR1 C5AR2 C6orf120 C8orf88 CA1 CA2 CA5B CACNA2D2 CACNB4 CACYBP CALCOCO1 CAMK4 CAMKK1 CAMLG CAPZA1 CAPZA2 CARD16 CARD6 CARS2 CASK CASP1 CASP3 CASP5 CASP7 CASP8AP2 CASP9 CASS4 CBX3 CBX7 CCDC138 CCDC141 CCDC50 CCDC59 CCDC71L CCL23 CCL3 CCL4 CCN3 CCNDBP1 CCNG1 CCNJL CCR1 CCR2 CCR3 CCR4 CCR6 CCR8 CCT2 CD160 CD180 CD1D CD244 CD247 CD27 CD274 CD28 CD300E CD302 CD36 CD38 CD3D CD40LG CD44 CD46 CD48 CD52 CD55 CD69 CD7 CD80 CD82 CD93 CD96 CD99 CDC42EP2 CDC42EP3 CDCA7L CDH2 CDH23 CDK14 CDK19 CDK5R1 CDK8 CDKN1A CDKN1C CDKN2AIP CDKN2C CEACAM4 CEBPG CEBPZ CEMIP2 CENPQ CEP126 CEP57L1 CEP78 CFAP45 CGAS CGRRF1 CHAC2 CHCHD2 CHI3L1 CHI3L2 CHMP5 CHPT1 CHST15 CHST2 CIAO2A CIDEB CIMAP2 CIRBP CISD2 CISH CKLF CKS1B CKS2 CLC CLDND1 CLDND2 CLEC10A CLEC1B CLEC2B CLEC4A CLEC4C CLEC5A CLIC2 CLIC3 CLK1 CLNS1A CMAS CMKLR1 CMPK1 CMTR2 CNIH1 CNIH4 CNN2 CNOT6L CNPPD1 CNPY3 CNR2 CNTNAP3 CNTNAP3C COA1 COA6 COBLL1 COCH COG5 COL13A1 COL19A1 COL4A3 COL4A4 COLGALT2 COMMD3 COMMD6 COMMD8 COPS2 COPS4 COPS5 COPS9 COQ5 COQ8A CORO2A COX14 COX16 COX6A1 COX6C COX7A2 COX7A2L COX7B COX7C COXFA4 CPNE5 CPOX CPPED1 CPQ CPVL CR1 CREBRF CREG1 CRIP1 CRLS1 CRNKL1 CSE1L CSF2RB CSNK1G3 CSNK2B CSRNP1 CST3 CTDP1 CTDSP2 CTNNAL1 CTSO CTSW CTTNBP2 CX3CR1 CXCL8 CXCR1 CXCR2 CXCR4 CXCR5 CXorf38 CYBRD1 CYP1B1 CYP4F3 CYRIA DAAM2 DACT1 DAPK2 DAZAP2 DBI DBNL DCK DCPH1 DCTN6 DDAH2 DDIT4 DDX3X DDX3Y DDX50 DEF8 DEK DENND5B DENR DERL3 DGAT2 DGKG DGKK DHRS3 DHX16 DHX29 DICER1 DIP2B DLG5 DLGAP2 DNAAF11 DNAAF2 DNAH8 DNAJA1 DNAJB5 DNAJB6 DNAJB9 DNAJC25-GNG10 DNAJC8 DOCK4 DPM1 DPY19L3 DPY30 DRC2 DSE DSEL DTHD1 DUSP1 DUSP10 DUSP2 DUSP4 DYNLL1 DYNLT3 E2F1 E2F3 EBF1 EBF4 ECHDC1 EDAR EDEM1 EEF1A1 EEF1B2 EEF1G EEIG1 EEPD1 EGLN3 EHF EHMT2 EID1 EIF1 EIF1AX EIF1AY EIF2A EIF2S1 EIF2S3 EIF3E EIF4G2 ELL ELMO1 ELOVL4 ELOVL5 EMC6 EMILIN2 ENPP4 ENPP5 ENSA EOMES EPB41L3 EPHA4 EPHB4 EPPK1 ERBB2 ERCC6L EREG ERGIC1 ERH ERLEC1 ERMN ERMP1 ESCO1 ETAA1 ETS1 ETS2 EVC EVC2 EVI2A EXOSC1 EXTL3 EZH2 F11R F2R F8A3 FAM111A FAM120A FAM120B FAM13A FAM169A FAM171A1 FAM20A FAM20B FAM43A FAM53B FAM53C FAN1 FANK1 FAR2 FASLG FAT4 FAU FBXL8 FBXO39 FBXW2 FCGR1A FCGR2A FCGRT FCRL6 FDX1 FEZ1 FGFBP2 FGFR1OP2 FGL2 FGR FKBP3 FLNB FLVCR2 FMN1 FNBP1L FNDC3A FOLR2 FOS FOSB FOSL2 FPGT FPR3 FSTL1 FUCA1 FUNDC2 GAB3 GABARAPL1 GABRR2 GALNT4 GASK1B GCC1 GCNT4 GCSAM GDF7 GFI1 GFOD1 GFUS GGPS1 GID4 GIMAP2 GIMAP7 GJA3 GK GK5 GLDC GLRX GLRX5 GLT1D1 GLTP GMCL1 GMEB2 GMPS GNAI2 GNAL GNAZ GNG10 GNG2 GNPTAB GOLGA8J GOLGA8N GOLGA8R GOLGA8T GON7 GPA33 GPATCH11 GPM6A GPR141 GPR15 GPR153 GPR183 GPR42 GPR55 GPR63 GPR65 GPX3 GRB2 GRHL1 GRK5 GSAP GSKIP GSTK1 GSTO1 GTF2A1 GTF3A GUCY1B1 GZMA GZMB GZMH H2AC11 H2AC14 H2AC16 H2BC14 H2BC17 H2BC8 H3-3B H3C10 H3C12 H3C8 H4C13 H4C3 H4C6 HAL HAT1 HAUS1 HAUS3 HAVCR2 HCAR2 HCAR3 HCK HCLS1 HDC HDDC2 HECW2 HELB HENMT1 HEPACAM2 HEPH HERC2 HERC6 HES4 HHAT HIF1A HIGD1A HIKESHI HINT1 HK2 HLA-A HLA-DOA HLA-DOB HLA-DQA2 HMCES HMGB1 HMGN3 HNMT HNRNPU HOPX HOXB2 HOXB4 HPGD HRK HSBP1 HSP90AA1 HSP90B1 HSPA13 HSPA14 HSPA8 HSPBAP1 HSPE1 HSPH1 HVCN1 IAH1 ICAM3 ICOS ID2 IDH1 IFI27 IFI27L2 IFIT5 IFITM1 IFNG IFRD1 IFT20 IGBP1 IGF2R IGFBP7 IGLL5 IGSF9B IKBKE IL12RB1 IL16 IL1B IL2RB IL31RA IL32 IL4R IL6R IL7R IL9R ILDR1 INKA2 IQGAP1 IRAG1 IRF1 IRF4 IRS2 ISCA1 ISG20 IST1 ITGA1 ITGAE ITGB7 ITM2A ITM2C ITPK1 ITPRIP IVNS1ABP JADE1 JAK1 JAK2 JAML JARID2 JCHAIN JPT1 JRKL KAT2B KAT6A KAT7 KATNA1 KBTBD7 KBTBD8 KCNA2 KCNA3 KCNE3 KCNJ2 KCNN4 KCTD10 KDM3A KDM5C KDM5D KDM6A KDSR KIAA0513 KIAA1586 KIAA1958 KIDINS220 KIF11 KIF14 KIF15 KIF5C KLF6 KLF8 KLHDC2 KLHL21 KLHL5 KLHL6 KLHL9 KLRB1 KLRD1 KLRF1 KNL1 KRCC1 KREMEN1 KRR1 KRT23 L3MBTL4 LAMA2 LAMP2 LAMTOR3 LAMTOR4 LAPTM5 LARP7 LBH LBR LDHA LGALS1 LGALS12 LGALS3 LGALS8 LGR6 LHFPL2 LITAF LLGL2 LMNA LMO2 LMTK2 LNPK LNX2 LONP2 LOXL3 LPAR6 LPCAT1 LPGAT1 LRRC40 LRRC43 LRRC8C LRRC8D LRRCC1 LRRN3 LRTM3 LSM1 LSM3 LSM8 LSP1 LST1 LTAP1 LTB LTB4R LUC7L2 LY6G6F LY75 LY96 LYN LYPD2 LYRM2 LYST MAML2 MAN1A1 MANF MANSC1 MAP3K1 MAP3K2 MAP3K20 MAP3K5 MAP7 MAP7D2 MAPK3 MAPKAPK3 MARCHF9 MARCKS MATK MATR3 MBNL1 MCC MCL1 MCM3 MCOLN2 MCOLN3 ME3 MED7 MEF2A MEFV MEPCE METTL5 METTL9 MFAP3L MFHAS1 MGAT3 MGAT5 MGST1 MGST3 MICAL3 MICU2 MID1IP1 MINPP1 MITD1 MKKS MLC1 MLF2 MLLT3 MLYCD MME MMP8 MMP9 MMRN1 MMRN2 MOB4 MOCS2 MPEG1 MPP7 MPPE1 MPZL3 MRFAP1L1 MRPL13 MRPL15 MRPL21 MRPL22 MRPL32 MRPL35 MRPL40 MRPL45 MRPL47 MRPL48 MRPL50 MRPL57 MRPS21 MRPS23 MRPS33 MRPS35 MRTFB MS4A1 MS4A2 MS4A7 MSL3 MSMO1 MSN MSRA MT-CO1 MTARC2 MTERF2 MTHFD2 MTMR10 MTR MTX1 MUC16 MUL1 MXD1 MYADM MYBL1 MYC MYCL MYCT1 MYL12B MYL4 MYL6 MYLIP MYNN MYO1F MYO5A MZB1 N4BP3 NADK NADSYN1 NAIP NAT1 NBEA NBL1 NCALD NCAM1 NCF1 NCF2 NCF4 NCOA1 NCOA2 NCOA3 NCR1 NDEL1 NDST1 NDUFA5 NDUFA6 NDUFAB1 NDUFB1 NDUFB2 NDUFB3 NDUFS4 NDUFS5 NEDD9 NEIL3 NELL2 NFKB1 NFU1 NFYB NHERF1 NHS NIBAN1 NINJ1 NIPSNAP3A NKAPD1 NKG7 NKRF NLGN4Y NLRP12 NLRP2 NMD3 NME2 NME4 NMUR1 NOG NOL7 NPC1 NPDC1 NR4A2 NRAS NRCAM NRG1 NRXN2 NSFL1C NT5DC2 NT5E NUAK1 NUAK2 NUDCD1 NUDT4 NUP153 NUP50 NUS1 NXT2 OBI1 OGFRL1 OPTN OSBPL10 OSBPL2 OSBPL5 OSBPL9 OSTC OXR1 P2RX4 P2RX5 P2RX7 P2RY1 P2RY6 PACSIN2 PADI4 PAFAH2 PAG1 PAIP1 PALLD PANX2 PARM1 PARP1 PATJ PBXIP1 PCDHGA10 PCDHGA11 PCDHGA12 PCDHGA9 PCDHGB5 PCDHGB6 PCDHGB7 PCMT1 PCNP PCYT1A PDCD10 PDE3B PDE4B PDE7A PDGFD PDK4 PDZD4 PECAM1 PELI2 PEX2 PF4 PFDN4 PFDN5 PFKFB3 PFKFB4 PGAP1 PGD PGM1 PGM2L1 PHB2 PHC2 PHF5A PHLDA1 PHLDB2 PHTF2 PID1 PIGB PIGK PIK3CD PILRA PILRB PIM3 PITPNA PITPNC1 PLA2G4C PLAAT3 PLAAT4 PLAUR PLEKHF1 PLEKHG3 PLEKHG7 PLEKHO1 PLEKHO2 PLIN3 PLIN4 PLXNC1 PM20D2 PMAIP1 PNP PNPLA4 PNRC2 PODN POFUT4 POLB POLR1D POLR2K POLR3GL POMP POP5 POU2AF1 PPA1 PPIA PPM1A PPM1K PPM1L PPP1R10 PPP1R12B PPP1R15A PPP1R17 PPP1R3B PPP2R2B PPP2R5A PRDM1 PRDM5 PRDX1 PRDX4 PREX1 PRF1 PRKACB PRKAR1A PROK2 PRPF4 PRR5L PRSS23 PRSS57 PSMA2 PSMA3 PSMA4 PSMA6 PSMA7 PSMB1 PSMC2 PSMC6 PSMD10 PTAFR PTBP3 PTCRA PTGDR PTGDS PTGER2 PTGER3 PTGES PTGES3 PTGFR PTGFRN PTPN13 PTPN22 PTPN4 PTPRA PTPRB PTPRE PTPRG PTPRO PTRHD1 PTTG1 PUDP PUM2 PVR PYCR1 PYGL PYHIN1 PYURF QKI RAB11FIP1 RAB11FIP4 RAB20 RAB27B RAB31 RAB37 RAB3D RAC2 RAF1 RALGDS RAMP1 RAN RANBP6 RAP1B RAP2A RAPH1 RARS1 RASGEF1B RASGRP2 RASGRP3 RASSF1 RASSF2 RASSF4 RASSF5 RBBP8 RBIS RBL1 RBL2 RBM10 RBM25 RBM4 RBP7 RBPJ RBX1 RCAN3 RCN2 RCSD1 RECQL REEP1 REEP3 REL RELL1 REXO2 RFLNB RGCC RGL1 RGS2 RGS3 RHOC RHOG RIN2 RIPOR3 RLF RMDN2 RNASE1 RNASE2 RNF11 RNF115 RNF135 RNF14 RNF141 RNF144A RNF169 RNF4 RNF7 RORC RPF1 RPF2 RPGRIP1 RPL11 RPL12 RPL13A RPL14 RPL15 RPL17 RPL21 RPL22L1 RPL23 RPL24 RPL26 RPL26L1 RPL27 RPL27A RPL3 RPL30 RPL31 RPL34 RPL35 RPL35A RPL36A RPL37 RPL39 RPL4 RPL41 RPL5 RPL6 RPL7 RPLP0 RPRD1A RPS10 RPS11 RPS12 RPS13 RPS14 RPS15A RPS17 RPS18 RPS20 RPS21 RPS24 RPS25 RPS27 RPS27A RPS27L RPS29 RPS3 RPS3A RPS4X RPS4Y1 RPS6 RPS6KA5 RPS7 RPS8 RPSA RSL24D1 RTKN2 RTRAF RUBCNL RWDD1 RYBP S100A10 S100A11 S100A8 S100P S1PR3 S1PR5 SACM1L SAMD12 SAMD3 SAMD9 SAMD9L SAMSN1 SARNP SASH1 SBDS SCOC SDCBP SEC11A SEC11C SEC14L1 SEC62 SEL1L SEL1L3 SELENOH SELENOK SELENOS SELENOW SEMA3G SEMA6B SEPTIN6 SERPINB6 SERPINI2 SESN3 SETD3 SETX SEZ6L SF3B6 SFR1 SFXN1 SGK1 SGPP1 SGTB SH2B3 SH2D1B SH2D2A SH3KBP1 SH3RF3 SHLD2 SIGLEC7 SIGLEC9 SINHCAF SIT1 SKIC8 SLA SLAMF1 SLAMF7 SLC15A3 SLC15A4 SLC16A1 SLC16A3 SLC1A7 SLC22A15 SLC25A24 SLC25A43 SLC28A3 SLC31A1 SLC31A2 SLC35A1 SLC38A2 SLC44A1 SLC47A1 SLC4A10 SLC4A4 SLC5A10 SLC6A6 SLCO4A1 SLCO4C1 SLCO5A1 SLIRP SLITRK4 SLPI SMAD1 SMAD7 SMC1A SMIM10L1 SMIM30 SNED1 SNN SNRK SNRPB2 SNRPD2 SNRPE SNRPG SNX18 SNX22 SNX3 SNX4 SNX5 SOCS2 SOCS3 SOCS7 SOD1 SOD2 SORCS2 SORD SORL1 SP1 SPAG9 SPI1 SPOCK2 SPON2 SPRY2 SPTBN1 SPTBN5 SPTY2D1 SRP14 SRP9 SS18L2 SSH2 SSPN ST3GAL6 ST6GALNAC2 STAB1 STARD3NL STARD4 STAT3 STAT4 STAT5B STK17A STK24 STK26 STK38 STK40 STOM STS STT3B STX11 SUB1 SUGT1 SULF2 SUMO1 SVIP SWAP70 SYAP1 SYK SYNE1 SYNE2 SYNE3 SYNM SYNPO SYTL2 SYTL3 TAF11 TAF13 TAF1D TAF4B TAF7 TAF9 TAGAP TAGLN TAGLN2 TAS2R43 TASL TAX1BP1 TBC1D1 TBC1D14 TBC1D22A TBC1D30 TBC1D3K TBC1D3L TBC1D9 TBCA TBL1X TBX21 TBXAS1 TCEANC TCF20 TCF4 TCP11L2 TDRP TECPR2 TERF2 TFB2M TFDP1 TFDP2 TGFBR1 TGFBR2 TGFBR3 TGM3 THAP12 THEMIS2 TIFA TIGD3 TIMM23 TIMM8B TIMP2 TIPARP TIPE1 TLE3 TLR10 TLR2 TLR5 TM6SF1 TMA7 TMCC3 TMCO1 TMED8 TMEM123 TMEM126A TMEM126B TMEM138 TMEM14B TMEM14C TMEM154 TMEM156 TMEM158 TMEM165 TMEM167A TMEM200A TMEM256 TMEM71 TMEM9B TMIGD3 TMSB4Y TMX1 TNFRSF10A TNFRSF10B TNFRSF10C TNFRSF13B TNFRSF13C TNFRSF17 TNFSF10 TNFSF13B TNFSF8 TNKS2 TNNT1 TOGARAM2 TOMM5 TOMM6 TOMM7 TOP1MT TPCN2 TPD52L2 TPMT TPPP TPPP3 TPRKB TPST1 TPT1 TPX2 TRAF1 TRAF3 TRAF5 TRAPPC10 TRAPPC12 TRAPPC13 TRAPPC14 TREM1 TREML2 TRIAP1 TRIM25 TRIM39 TRIM46 TRIM52 TRIM59 TRIM69 TRIP6 TRMO TRMT10C TRPC4AP TRPC6 TRPM2 TSC22D3 TSEN54 TSPAN2 TSPEAR TSPOAP1 TTC16 TTC22 TTC24 TTC33 TTC38 TUBGCP3 TUFT1 TXK TXLNG TXN TXNDC17 TXNDC5 TXNDC9 TXNL1 UAP1L1 UBA1 UBAC1 UBE2F UBE2J1 UBE2N UBL5 UBN1 UBQLN1 UBXN2B UFD1 UFM1 UHMK1 UQCR10 UQCR11 UQCRB UQCRH UQCRQ USP1 USP10 USP12 USP16 USP28 USP4 USP6NL USP9Y UTY UVRAG VAMP8 VASP VBP1 VCP VIM VIT VNN1 VPS41 VSIG4 VSIR VTI1A VWDE WBP4 WDFY3 WDR33 WDR49 WDR5B WDR82 WDR89 XCR1 XKR8 XPC XPO6 XRCC4 XRCC6 YES1 YOD1 YPEL1 YWHAB YY1AP1 ZBED1 ZBTB18 ZBTB24 ZBTB32 ZBTB33 ZBTB37 ZBTB6 ZC3H12D ZC3H15 ZCCHC10 ZCCHC17 ZDBF2 ZDHHC18 ZDHHC20 ZDHHC7 ZFAND6 ZFP91 ZFX ZFY ZMAT2 ZNF12 ZNF124 ZNF14 ZNF141 ZNF18 ZNF181 ZNF184 ZNF22 ZNF267 ZNF32 ZNF322 ZNF333 ZNF407 ZNF430 ZNF467 ZNF484 ZNF487 ZNF516 ZNF552 ZNF594 ZNF595 ZNF600 ZNF680 ZNF718 ZNF746 ZNF761 ZNF765 ZNF791 ZNF808 ZNF813 ZNF816 ZNF823 ZNF845 ZNF888 ZNF92 ZNG1A ZNG1E ZNHIT3 ZRSR2 ZSWIM6 ZXDC ZYG11B
Column: pone.0255337.s006.xlsx-Transcriptomics-Unnamed_1
Caption: Table 4, **S6 Table**  Ranks for all features as determined by recursive feature elimination using SVM (SVMRFE).(XLSX)  Click here for additional data file

Paper: PMC8386883 (part 1 of 2)
